Source: Rummagene, which extracts columns of genes from supplementary tables. Genes are given as human symbols even where the study used another organism, and not in the table's order.

Genes (218): ABCE1, ABI2, ADAM23, ADRA2C, AFAP1, AGXT, AIMP1, ANKRD37, APOB, ARFIP1, ARHGEF4, ARL6IP6, ARSA, ASPNAT, ATG4B, ATRAID, B3GNT7, BBS7, BIK, BMPR1B, BPIFC, C22orf42, C2orf92, C4orf51, CAD, CASP6, CCDC85A, CCDC93, CCSER1, CDK15, CFC1B, CHEK2, CHST10, CIMIP4, CLASP1, CNGA3, CROCC2, CRYBA4, CSDC2, CXXC4, CYP20A1, CYS1, CYTIP, D2HGDH, DCHS2, DDX18, DNAH7, DNAJC10, DPP4, DPY30, EFHD1, EIF4E2, EMX1, ENOPH1, EPHA5, FABP2, FAM117B, FAM161A, FAM53A, FASTKD1, FBXO8, FGFRL1, FHIP1A, FKBP1B, FMNL2, FTCDNL1, FZD7, GAL3ST2, GALNTL6, GATB, GCFC2, GGT5, GLI2, GPD2, GPRIN3, GRK4, GSTCD, GYPE, HADH, HAUS3, HHIP, HOXD12, HPGD, HPSE, HTT, ICA1L, IFT172, IGFBP7, IL18R1, IL18RAP, IL37, INHBB, INSIG2, ISX, ITGB6, KATNAL2, KCNJ13, KCNS3, KHK, KIF5C, KLB, LIMS2, LIPT1, LONRF2, LRPAP1, LYPD6, MAB21L4, MAP4K4, MAPK8IP2, MAPRE3, MAT2A, MCEE, METAP1, MFSD8, MMAA, MSANTD1, MTMR3, MUC7, MXD4, NAB1, NBEAL1, NCAPH, NEDD4L, NEU4, NLRC4, NOL4, NOP14, NPHP1, NPNT, NR4A2, OCIAD2, PDIA6, PDS5A, PGAP1, PIAS2, PIKFYVE, PLA2G12A, PLAC8, PNKD, PNO1, POLR2D, POU3F3, PPA2, PPP6R2, PRKG2, PRR30, PSAPL1, PSTPIP2, QTMAN, RAB27B, RAB36, RABL2B, RAPH1, RBFA, RFX8, RGPD3, RGS12, RHBDD1, RHBDD3, RMC1, RNF149, RTP5, RXFP1, SALL3, SATB2, SCD5, SETD7, SH3BP2, SIX3, SLC30A6, SLC39A10, SLC67A2, SLC75A1, SLC7A4, SLC9A2, SLC9A4, SMAD1, SMAD2, SMARCA5, SMIM21, SMIM43, SNCA, SORCS2, SOWAHC, SPP2, STAP1, STIM2, STK17B, STK32B, TACR1, TBC1D9, TCF4, TFIP11, THOC5, TIGD1, TIGD4, TMEM150C, TMEM18, TMEM182, TNIP3, TRAPPC11, TSPAN5, TXK, TXNDC9, TXNL4A, UBA6, UCN, UCP1, UFSP2, UGDH, UPB1, VWA3B, WDCP, WDPCP, XPO1, YES1, ZC3H8, ZDBF2
Column: 41598_2024_80122_MOESM2_ESM.xlsx-S9-Unnamed_4

Genes (806): AAGAB, AAMDC, ABCA2, ABHD1, ABTB3, ACTMAP, ACTR8, ACVR2A, ADAM19, ADAM8, ADAMTS7, ADD1, ADGRA1, ADGRG6, ADPGK, AFAP1, AFF3, AGAP6, AGFG2, AGO2, AKIRIN2, ALKAL2, ALKBH5, AMDHD1, AMT, ANAPC10, ANKK1, ANKRD13D, APEH, APOBR, AQP11, ARFRP1, ARHGEF18, ARHGEF38, ARL14EP, ARPC5L, ARPP19, ASAH2B, ASF1A, ASPHD1, ASTE1, ATAD3B, ATAD3C, ATOH7, ATP10B, ATP2A1, ATP2C1, ATXN1, ATXN2L, BACE2, BANF1, BAZ2B, BBOF1, BCAR1, BCAS2, BCKDK, BCL2L13, BCL7A, BDNF, BET1L, BLK, BMPR1B, BOLA1, BOLA2, BRD7, BSN, BTRC, C17orf100, C19orf81, C1GALT1, C3orf62, C8orf74, CACFD1, CACTIN, CALD1, CALHM5, CALHM6, CAMKV, CARF, CARHSP1, CASC3, CCDC183, CCDC71, CCNA2, CCNE1, CCNI2, CCPG1, CD276, CD2AP, CD2BP2, CD300LF, CD40, CD44, CD55, CD6, CDHR4, CDK11B, CDK5R1, CENPW, CEP120, CEP250, CEP57, CEP85L, CFAP119, CFAP43, CFAP58, CFDP1, CFTR, CHIT1, CHORDC1, CHP2, CHRM1, CHRNA2, CHRNA3, CHRNA4, CHRNA5, CHRNB2, CHRNB4, CHST8, CHURC1, CIPC, CLDN10, CLDN23, CLIC6, CLIP3, CLN3, CLNS1A, CLU, CNPY3, CNPY4, CNTN2, COA8, COG4, COMTD1, CORO1A, CPNE4, CPNE8, CR2, CRABP1, CROCC, CSF3, CSNK1G3, CST7, CTSH, CUL9, CWF19L2, CYP2A6, CYP2C18, CYP2C9, DAG1, DALRD3, DBNDD1, DCBLD1, DCTPP1, DDX19A, DDX55, DEDD, DEF8, DEFB134, DENND6A, DEPDC1B, DLC1, DMAP1, DNAAF4, DNAH7, DNAJA4, DNAJC12, DNAJC22, DNALI1, DNPH1, DOC2A, DOCK4, DOCK9, DOK7, DPEP1, DPYD, DRC4, DUSP13B, DZIP1, EBAG9, EDEM3, EEFSEC, EFEMP1, EGLN2, EIF3C, EIF3E, EIF3F, ELAVL2, ELOVL7, EMB, EMC2, EMID1, EMILIN1, EPHA10, EPHX2, ERAP2, ERBB2, ERCC8, ERGIC3, ERI1, ERI3, EXOSC9, F12, FAAH, FAM117B, FAM13A, FAM167A, FAM180B, FAM186B, FAM3B, FAM53A, FAM76B, FAM86B1, FAM86B2, FBXL19, FBXL2, FBXL20, FBXO25, FBXO31, FBXO38, FCER1G, FDFT1, FGFR3, FGFRL1, FIP1L1, FKBP9, FLII, FMNL1, FNDC5, FNTB, FOLH1, FOXO3B, FUBP1, FUOM, FZD7, GAB2, GABRA4, GAL3ST3, GALK1, GAPVD1, GAS2L1, GBX2, GCN1, GCNT2, GDPD3, GINS1, GLIS2, GLRA3, GMPPB, GNAT1, GNB1L, GNGT2, GOLGA1, GOPC, GPATCH1, GPATCH2L, GPC2, GPD2, GPR18, GPR27, GPR52, GPRIN3, GPX1, GPX2, GRB7, GRIN3B, GRK4, GRM7, GSDMA, GSDMB, GSTCD, GSTO1, GSTO2, GTF2F2, GYG1, HADHB, HAPLN4, HDHD2, HDHD5, HES4, HEXIM1, HHIP, HIRIP3, HLTF, HMG20B, HNRNPM, HNRNPUL1, HORMAD2, HPCA, HPCAL4, HPR, HRAS, HS3ST4, HSD17B4, HSD3B7, HSF2BP, HSPA6, HYKK, ICA1L, IER3IP1, IFI27L2, IHO1, IKZF3, IL12A, IL13, IL15, IL18R1, IL18RAP, IL1R1, IL20RB, IL27, ILRUN, INKA1, INO80E, INPP5B, INSYN2A, INTS12, INTS4, IP6K1, IQCH, IREB2, IRF4, ITGAD, ITGAL, ITPRIP, IVNS1ABP, KARS1, KAT2B, KAT8, KATNAL2, KCNH3, KCNK3, KCNS3, KCTD13, KCTD4, KDM4B, KHK, KIAA0040, KIAA0753, KIAA1549, KIF3A, KIZ, KLC2, KLHDC7B, KLHDC8B, KLHL29, KSR2, LACTB, LAMC2, LAMTOR4, LARS1, LAT, LCA5L, LCN15, LDLRAD4, LEPR, LEPROT, LHPP, LILRA4, LILRA6, LILRB1, LILRB2, LIME1, LIMS2, LIN54, LIN7C, LINC02798, LINGO1, LIX1, LLGL1, LMAN2, LMBR1L, LMCD1, LNPEP, LRCH4, LRFN5, LRMDA, LRP1, LRP3, LRPAP1, LRR1, LRRN2, LSM5, LSR, LURAP1, LYPD6, LYPD6B, MAB21L1, MAB21L4, MAN1A2, MAP1B, MAP1LC3B, MAP2K5, MAP4K4, MAPK3, MAPKAP1, MAX, MBOAT7, MCRS1, MCTP1, MDFIC, MEAF6, MED1, MED24, MED27, MED31, MFHAS1, MGAT4B, MIER3, MINDY2, MKKS, MLLT10, MMD, MMP15, MON1A, MORF4L1, MPPED2, MPZL2, MRC2, MRPS14, MSANTD1, MSL1, MSRA, MST1, MST1R, MTMR2, MTMR3, MTMR9, MTUS1, MXD3, MYL5, MYLK4, MYO15A, MYO1A, MYO9B, NANOS1, NANP, NARS2, NBEAL1, NCAM1, NCK1, NDFIP1, NDUFAF2, NDUFAF3, NDUFS2, NEK11, NEU4, NFAT5, NFATC2IP, NFS1, NIBAN1, NICN1, NINL, NIT1, NLRP1, NMBR, NOAZFP, NOB1, NOP14, NPC1, NPIPB12, NPIPB13, NPIPB6, NPIPB7, NPIPB8, NPIPB9, NPNT, NQO1, NR2F1, NSD1, NSD2, NSG1, NTNG1, NTNG2, NUPR1, NYAP1, OLFM4, ORAI3, ORMDL3, OTUD4, OTUD6B, P4HA2, P4HTM, PACRG, PACS1, PAGR1, PAK1, PARP8, PBLD, PBX3, PCDHGA9, PCSK1, PDCD11, PDE12, PDE1C, PDE7A, PDLIM4, PDLIM7, PDP1, PDPR, PDXK, PEAK1, PEG10, PENK, PEX11G, PGAP3, PGPEP1, PHACTR2, PHACTR4, PHKG2, PIAS2, PIERCE2, PIGM, PINX1, PITPNM3, PKD1L3, PLAC8L1, PLAGL1, PLCH2, PNMT, POLH, POLK, PPIC, PPOX, PPP1R1B, PPP1R3B, PPP1R3C, PPP2R2D, PPP2R5D, PPP4C, PPP4R4, PPP6C, PRAG1, PRDM4, PRDM6, PRKAR2A, PRKCD, PRMT6, PRR14, PRRT2, PRSS36, PRSS51, PRSS53, PRSS8, PSMA4, PSMB5, PSMB7, PSMD3, PSMD9, PTK2, PTK2B, PTK7, PTN, PTPMT1, PTPRF, PWP1, PYDC1, PYGB, QRICH1, QTMAN, RAB15, RAB42, RAB4B, RAB8B, RABEP2, RABEPK, RABGAP1L, RAD50, RALB, RAPGEFL1, RBM27, RBM5, RBM6, RBM8A, RCAN3, RCC1, RCC2, RERE, RFT1, RFX8, RGMB, RGR, RGS12, RGS14, RGS16, RGS2, RHBDL1, RHOA, RHOF, RHPN2, RIMBP2, RIN3, RNASEL, RNF123, RNF144B, RNF4, RNF40, ROS1, RP1L1, RPIA, RPP25L, RPS9, RREB1, RRP15, RRP1B, RRP7A, RSF1, RSPO2, RTEL1, RUFY2, RUSF1, S100PBP, S1PR2, SACM1L, SBK1, SCAI, SCAPER, SDR9C7, SEC61A1, SEMA3F, SEMA6A, SEPTIN1, SERGEF, SETD1A, SFMBT1, SGF29, SGMS1, SH2B1, SH3BGR, SH3BP2, SHMT1, SHROOM1, SIDT2, SIPA1, SKOR1, SLBP, SLC1A2, SLC22A23, SLC22A4, SLC22A5, SLC25A30, SLC25A42, SLC2A4RG, SLC2A5, SLC34A1, SLC35G2, SLC35G5, SLC38A3, SLC39A10, SLC4A5, SLC4A7, SLC4A8, SLC75A1, SLC9A2, SLMAP, SLX1B, SMAD3, SMCR8, SMIM12, SMIM14, SMIM15, SNAPC3, SNCAIP, SNED1, SNRPF, SNX2, SNX24, SNX4, SORCS3, SOX18, SOX7, SP4, SPATA2L, SPATS2, SPATS2L, SPINK5, SPINK7, SPINK9, SPMIP8, SPN, SPNS1, SPTB, SQSTM1, SRCAP, SRGAP2C, SRRM2, STARD10, STARD3, STAU2, STIM2, STK24, STMN3, STMN4, STX1B, STX4, SUDS3, SULT1A1, SULT1A2, SUN1, SUZ12, SVIL, SWT1, TAFA2, TAFA3, TAOK2, TBC1D10B, TBC1D8, TBX6, TCAP, TCF4, TCTA, TENM2, TFIP11, THAP9, THG1L, THOC5, THRA, THSD4, TIE1, TIMM23B, TLCD3B, TM9SF3, TMED6, TMEM141, TMEM170A, TMEM219, TMEM259, TMEM52, TMEM54, TNFAIP8, TNFRSF11A, TNFRSF6B, TNKS, TOMM40L, TOP2B, TOP3A, TPRA1, TPSAB1, TPSG1, TRIB2, TRIM35, TRIM54, TRIM7, TRMT10B, TRNAU1AP, TRPC3, TRPC4, TRPT1, TSEN34, TSPAN8, TTC12, TTL, TUBA1B, TUFM, TXNDC17, UACA, UBA7, UBAC2, UBE2I, UBE2W, UCKL1, UGT2A1, USP17L2, USP17L7, USP35, USP4, VAV3, VENTX, VKORC1, VTA1, WAC, WDR3, WDR59, WDR62, WHRN, WNT2, WWP2, XKR6, XRCC3, XRN2, YARS1, YIF1A, YRDC, YTHDF2, ZBTB10, ZBTB46, ZC3H12D, ZCCHC14, ZCCHC2, ZEB2, ZGPAT, ZNF146, ZNF212, ZNF319, ZNF512B, ZNF646, ZNF652, ZNF668, ZNF689, ZNF764, ZNF768, ZNF770, ZNF771, ZNF839, ZNF843, ZPBP2
Column: 41598_2024_80122_MOESM2_ESM.xlsx-S10-S10_FUSION_identified_980_significant_genes_associated_with_COPD_Validation

Genes (806): AAGAB, AAMDC, ABCA2, ABHD1, ABTB3, ACTMAP, ACTR8, ACVR2A, ADAM19, ADAM8, ADAMTS7, ADD1, ADGRA1, ADGRG6, ADPGK, AFAP1, AFF3, AGAP6, AGFG2, AGO2, AKIRIN2, ALKAL2, ALKBH5, AMDHD1, AMT, ANAPC10, ANKK1, ANKRD13D, APEH, APOBR, AQP11, ARFRP1, ARHGEF18, ARHGEF38, ARL14EP, ARPC5L, ARPP19, ASAH2B, ASF1A, ASPHD1, ASTE1, ATAD3B, ATAD3C, ATOH7, ATP10B, ATP2A1, ATP2C1, ATXN1, ATXN2L, BACE2, BANF1, BAZ2B, BBOF1, BCAR1, BCAS2, BCKDK, BCL2L13, BCL7A, BDNF, BET1L, BLK, BMPR1B, BOLA1, BOLA2, BRD7, BSN, BTRC, C17orf100, C19orf81, C1GALT1, C3orf62, C8orf74, CACFD1, CACTIN, CALD1, CALHM5, CALHM6, CAMKV, CARF, CARHSP1, CASC3, CCDC183, CCDC71, CCNA2, CCNE1, CCNI2, CCPG1, CD276, CD2AP, CD2BP2, CD300LF, CD40, CD44, CD55, CD6, CDHR4, CDK11B, CDK5R1, CENPW, CEP120, CEP250, CEP57, CEP85L, CFAP119, CFAP43, CFAP58, CFDP1, CFTR, CHIT1, CHORDC1, CHP2, CHRM1, CHRNA2, CHRNA3, CHRNA4, CHRNA5, CHRNB2, CHRNB4, CHST8, CHURC1, CIPC, CLDN10, CLDN23, CLIC6, CLIP3, CLN3, CLNS1A, CLU, CNPY3, CNPY4, CNTN2, COA8, COG4, COMTD1, CORO1A, CPNE4, CPNE8, CR2, CRABP1, CROCC, CSF3, CSNK1G3, CST7, CTSH, CUL9, CWF19L2, CYP2A6, CYP2C18, CYP2C9, DAG1, DALRD3, DBNDD1, DCBLD1, DCTPP1, DDX19A, DDX55, DEDD, DEF8, DEFB134, DENND6A, DEPDC1B, DLC1, DMAP1, DNAAF4, DNAH7, DNAJA4, DNAJC12, DNAJC22, DNALI1, DNPH1, DOC2A, DOCK4, DOCK9, DOK7, DPEP1, DPYD, DRC4, DZIP1, EBAG9, EDEM3, EEFSEC, EFEMP1, EGLN2, EIF3C, EIF3E, EIF3F, ELAVL2, ELOVL7, EMB, EMC2, EMID1, EMILIN1, EPHA10, EPHX2, ERAP2, ERBB2, ERCC8, ERGIC3, ERI1, ERI3, EXOSC9, F12, FAAH, FAM117B, FAM13A, FAM167A, FAM180B, FAM186B, FAM3B, FAM53A, FAM76B, FAM86B1, FAM86B2, FBXL19, FBXL2, FBXL20, FBXO25, FBXO31, FBXO38, FCER1G, FCGR2C, FDFT1, FGFR3, FGFRL1, FIP1L1, FKBP9, FLII, FMNL1, FNDC5, FNTB, FOLH1, FOXO3B, FUBP1, FUOM, FZD7, GAB2, GABRA4, GAL3ST3, GALK1, GAPVD1, GAS2L1, GBX2, GCN1, GCNT2, GDPD3, GINS1, GLIS2, GLRA3, GMPPB, GNAT1, GNB1L, GNGT2, GOLGA1, GOPC, GPATCH1, GPATCH2L, GPC2, GPD2, GPR18, GPR27, GPR52, GPRIN3, GPX1, GPX2, GRB7, GRIN3B, GRK4, GRM7, GSDMA, GSDMB, GSTCD, GSTO1, GSTO2, GTF2F2, GYG1, HADHB, HAPLN4, HDHD2, HDHD5, HES4, HEXIM1, HHIP, HIRIP3, HLTF, HMG20B, HNRNPM, HNRNPUL1, HORMAD2, HPCA, HPCAL4, HPR, HRAS, HS3ST4, HSD17B4, HSD3B7, HSF2BP, HSPA6, HYKK, ICA1L, IER3IP1, IFI27L2, IHO1, IKZF3, IL12A, IL13, IL15, IL18R1, IL18RAP, IL1R1, IL20RB, IL27, ILRUN, INKA1, INO80E, INPP5B, INSYN2A, INTS12, INTS4, IP6K1, IQCH, IREB2, IRF4, ITGAD, ITGAL, ITPRIP, IVNS1ABP, KARS1, KAT2B, KAT8, KATNAL2, KCNH3, KCNK3, KCNS3, KCTD13, KCTD4, KDM4B, KHK, KIAA0040, KIAA0753, KIAA1549, KIF3A, KIZ, KLC2, KLHDC7B, KLHDC8B, KLHL29, KSR2, LACTB, LAMC2, LAMTOR4, LARS1, LAT, LCA5L, LCN15, LDLRAD4, LEPR, LEPROT, LHPP, LILRA4, LILRA6, LILRB1, LILRB2, LIME1, LIMS2, LIN54, LIN7C, LINC02798, LINGO1, LIX1, LLGL1, LMAN2, LMBR1L, LMCD1, LNPEP, LRCH4, LRFN5, LRMDA, LRP1, LRP3, LRPAP1, LRR1, LRRN2, LSM5, LSR, LURAP1, LYPD6, LYPD6B, MAB21L1, MAB21L4, MAN1A2, MAP1B, MAP1LC3B, MAP2K5, MAP4K4, MAPK3, MAPKAP1, MAX, MBOAT7, MCRS1, MCTP1, MDFIC, MEAF6, MED1, MED24, MED27, MED31, MFHAS1, MGAT4B, MIER3, MINDY2, MKKS, MLLT10, MMD, MMP15, MON1A, MORF4L1, MPPED2, MPZL2, MRC2, MRPS14, MSANTD1, MSL1, MSRA, MST1, MST1R, MTMR2, MTMR3, MTMR9, MTUS1, MXD3, MYL5, MYLK4, MYO15A, MYO1A, MYO9B, NANOS1, NANP, NARS2, NBEAL1, NCAM1, NCK1, NDFIP1, NDUFAF2, NDUFAF3, NDUFS2, NEK11, NEU4, NFAT5, NFATC2IP, NFS1, NIBAN1, NICN1, NINL, NIT1, NLRP1, NMBR, NOAZFP, NOB1, NOP14, NPC1, NPIPB12, NPIPB13, NPIPB6, NPIPB7, NPIPB8, NPIPB9, NPNT, NQO1, NR2F1, NSD1, NSD2, NSG1, NTNG1, NTNG2, NUPR1, NYAP1, OLFM4, ORAI3, ORMDL3, OTUD4, OTUD6B, P4HA2, P4HTM, PACRG, PACS1, PAGR1, PAK1, PARP8, PBLD, PBX3, PCDHGA9, PCSK1, PDCD11, PDE12, PDE1C, PDE7A, PDLIM4, PDLIM7, PDP1, PDPR, PDXK, PEAK1, PEG10, PENK, PEX11G, PGAP3, PGPEP1, PHACTR2, PHACTR4, PHKG2, PIAS2, PIERCE2, PIGM, PINX1, PITPNM3, PKD1L3, PLAC8L1, PLAGL1, PLCH2, PNMT, POLH, POLK, PPIC, PPOX, PPP1R1B, PPP1R3B, PPP1R3C, PPP2R2D, PPP2R5D, PPP4C, PPP4R4, PPP6C, PRAG1, PRDM4, PRDM6, PRKAR2A, PRKCD, PRMT6, PRR14, PRRT2, PRSS36, PRSS51, PRSS53, PRSS8, PSMA4, PSMB5, PSMB7, PSMD3, PSMD9, PTK2, PTK2B, PTK7, PTN, PTPMT1, PTPRF, PWP1, PYDC1, PYGB, QRICH1, QTMAN, RAB15, RAB42, RAB4B, RAB8B, RABEP2, RABEPK, RABGAP1L, RAD50, RALB, RAPGEFL1, RBM27, RBM5, RBM6, RBM8A, RCAN3, RCC1, RCC2, RERE, RFT1, RFX8, RGMB, RGR, RGS12, RGS14, RGS16, RGS2, RHBDL1, RHOA, RHOF, RHPN2, RIMBP2, RIN3, RNASEL, RNF123, RNF144B, RNF4, RNF40, ROS1, RP1L1, RPIA, RPP25L, RPS9, RREB1, RRP15, RRP1B, RRP7A, RSF1, RSPO2, RTEL1, RUFY2, RUSF1, S100PBP, S1PR2, SACM1L, SBK1, SCAI, SCAPER, SDR9C7, SEC61A1, SEMA3F, SEMA6A, SEPTIN1, SERGEF, SETD1A, SFMBT1, SGF29, SGMS1, SH2B1, SH3BGR, SH3BP2, SHMT1, SHROOM1, SIDT2, SIPA1, SKOR1, SLBP, SLC1A2, SLC22A23, SLC22A4, SLC22A5, SLC25A30, SLC25A42, SLC2A4RG, SLC2A5, SLC34A1, SLC35G2, SLC35G5, SLC38A3, SLC39A10, SLC4A5, SLC4A7, SLC4A8, SLC75A1, SLC9A2, SLMAP, SLX1B, SMAD3, SMCR8, SMIM12, SMIM14, SMIM15, SNAPC3, SNCAIP, SNED1, SNRPF, SNX2, SNX24, SNX4, SORCS3, SOX18, SOX7, SP4, SPATA2L, SPATS2, SPATS2L, SPINK5, SPINK7, SPINK9, SPMIP8, SPN, SPNS1, SPTB, SQSTM1, SRCAP, SRGAP2C, SRRM2, STARD10, STARD3, STAU2, STIM2, STK24, STMN3, STMN4, STX1B, STX4, SUDS3, SULT1A1, SULT1A2, SUN1, SUZ12, SVIL, SWT1, TAFA2, TAFA3, TAOK2, TBC1D10B, TBC1D8, TBX6, TCAP, TCF4, TCTA, TENM2, TFIP11, THAP9, THG1L, THOC5, THRA, THSD4, TIE1, TIMM23B, TLCD3B, TM9SF3, TMED6, TMEM141, TMEM170A, TMEM219, TMEM259, TMEM52, TMEM54, TNFAIP8, TNFRSF11A, TNFRSF6B, TNKS, TOMM40L, TOP2B, TOP3A, TPRA1, TPSAB1, TPSG1, TRIB2, TRIM35, TRIM54, TRIM7, TRMT10B, TRNAU1AP, TRPC3, TRPC4, TRPT1, TSEN34, TSPAN8, TTC12, TTL, TUBA1B, TUFM, TXNDC17, UACA, UBA7, UBAC2, UBE2I, UBE2W, UCKL1, UGT2A1, USP17L2, USP17L7, USP35, USP4, VAV3, VENTX, VKORC1, VTA1, WAC, WDR3, WDR59, WDR62, WHRN, WNT2, WWP2, XKR6, XRCC3, XRN2, YARS1, YIF1A, YRDC, YTHDF2, ZBTB10, ZBTB46, ZC3H12D, ZCCHC14, ZCCHC2, ZEB2, ZGPAT, ZNF146, ZNF212, ZNF319, ZNF512B, ZNF646, ZNF652, ZNF668, ZNF689, ZNF764, ZNF768, ZNF770, ZNF771, ZNF839, ZNF843, ZPBP2
Column: 41598_2024_80122_MOESM2_ESM.xlsx-S10-Unnamed_21

Genes (9): GPD2, GRK4, HHIP, IL18R1, MAP4K4, MSANTD1, SLC75A1, SLC9A2, TCF4
Column: 41598_2024_80122_MOESM2_ESM.xlsx-S11-S11_FUSION_identified_11_genes_that_were_significant_in_the_cross-tissue_UTMOST_analysis_Validation

Genes (82): ABHD1, ADD1, AFAP1, AFF3, ALKAL2, ANAPC10, ARHGEF38, BLTP1, BMPR1B, CCNA2, DOK7, EXOSC9, FAM117B, FAM13A, FAM53A, FGFR3, FGFRL1, FIP1L1, FZD7, GABRA4, GLRA3, GPD2, GPRIN3, GRK4, GSTCD, HADHB, HDHD2, HHIP, HPGD, HTT, ID1, IER3IP1, IL15, IL18R1, IL18RAP, INTS12, KATNAL2, KCNK3, KCNS3, KLHL29, LDLRAD4, LIN54, LRPAP1, LYPD6B, MAB21L4, MSANTD1, MYL5, NBEAL1, NEDD4L, NEU4, NOAZFP, NOP14, NPC1, NPNT, NSD2, NSG1, NUP54, OTUD4, PIAS2, RASGEF1B, RFX8, RGS12, RMC1, RNF4, SH3BP2, SH3RF1, SLBP, SLC39A10, SLC75A1, SLC9A2, SMIM14, SPATS2L, STIM2, TACC3, THAP9, TNFRSF11A, TRIB2, TRPC3, UGT2A1, UGT2B4, ZCCHC2, ZEB2
Column: 41598_2024_80122_MOESM2_ESM.xlsx-S12-Unnamed_2

Genes (270): ABL1, ABTB1, ABTB3, ACER3, ACLY, ACSBG1, ACTR3B, ACVR2A, ADAP1, ADCY7, AFAP1, AFF3, AFF4, AGAP5, AKAP5, ALG8, AMIGO3, AMT, ANGPT1, ANKRD6, ANXA1, APEH, ARID3C, ASCC2, ASPHD1, ATP5IF1, ATXN1, ATXN2L, BCKDK, BCL7C, BDNF, BET1L, BLK, BOD1L2, BSN, C19orf47, C3orf80, C6orf47, CACTIN, CALN1, CAMKV, CAMTA1, CCDC25, CCNI2, CD2BP2, CDHR4, CENPW, CFLAR, CHIT1, CIB2, CIMIP7, CLEC16A, CLN3, CNMD, CRABP1, CRYBA2, CSNK1G3, CSNK2B, CSRNP1, CTTNBP2, CUL9, CYP2C19, DAG1, DENND1A, DNAJA4, DNAJC8, DPYD, DPYSL5, EIF2AK4, ELF2, EXOSC2, FAM167A, FAM227B, FARP1, FBXL19, FCGR3A, FIMP1, FKBP10, FLII, FOXP1, FOXP2, FREM3, FSHB, GAB1, GALT, GAST, GATA4, GDF9, GDPD3, GMPPB, GNA13, GPANK1, GPATCH1, GPR146, GPX1, GRK4, GRM7, HAP1, HIRIP3, HLA-DQA1, HNRNPA1L2, HOMER2, HSD17B12, HSPA2, HSPA4, HYKK, ID4, IDH3A, IHO1, IL11RA, IL27, INKA1, INO80E, INTS4, IP6K1, IREB2, ITGAL, JUP, KAT8, KCNJ10, KCTD13, KCTD14, KIF1A, KLC2, KLHL10, KLHL11, KLHL14, KRT13, KRT15, KRT19, KRT35, KRT9, KSR2, LEPR, LEPROT, LIN7C, LINGO1, LLGL1, LRIT2, LRRC32, MAML2, MAP4K4, MAPK3, MC1R, MECOM, MGLL, MRRF, MSANTD1, MSS51, MST1, MST1R, MTMR9, MYL11, NDUFC2, NDUFC2-KCTD14, NEK11, NFAT5, NFIB, NIBAN1, NKX2-2, NOB1, NOCT, NOP14, NPIPB7, NQO1, NRROS, NRXN3, NTNG1, NUSAP1, OR1L3, OR5C1, ORC4, P3H4, PBX2, PDCL, PHF3, PIGX, PKD2, PLD3, PPP1R9A, PPP2R2B, PRSS36, PRSS53, PRSS55, PRSS8, PSMA4, PTP4A1, PTPRR, QTMAN, RAB1B, RABGAP1, RABGAP1L, RAPGEF5, RAPH1, RBM5, RBM6, RC3H2, RFT1, RGS2, RGS9, RHOA, RIC8A, RNF123, RPLP0, RREB1, RTF1, SACM1L, SCARA3, SERGEF, SESN2, SETD1A, SGF29, SH2B1, SH3TC2, SKIC8, SLBP, SLC15A1, SLC18A2, SLC1A2, SLC29A2, SLC50A1, SMARCA5, SMCR8, SMR3A, SOX7, SPP1, STARD3NL, STIM2, STK32B, STRBP, STX1B, STX4, SUFU, SUGT1, SULT1A2, SYT4, TAF5, TAFA2, TAOK2, TCF4, TCTA, TDRD12, TM4SF1, TM4SF18, TMEM219, TNKS, TNRC6A, TOP3A, TRAPPC9, TRIM44, TUBA1B, TUBB3, UBA7, USP4, UTP18, VARS1, VKORC1, VWA7, WDR88, WIF1, WWP2, XKR6, ZBTB1, ZBTB25, ZBTB26, ZEB2, ZNF285, ZNF646, ZNF668, ZSWIM6
Column: 41598_2024_80122_MOESM2_ESM.xlsx-S13-S13_MAGMA_gene-based_test_identified_279_significant_genes_associated_with_COPD_Validation

Genes (271): ABL1, ABTB1, ABTB3, ACER3, ACLY, ACSBG1, ACTR3B, ACVR2A, ADAP1, ADCY7, AFAP1, AFF3, AFF4, AGAP5, AKAP5, ALG8, AMIGO3, AMT, ANGPT1, ANKRD6, ANXA1, APEH, ARID3C, ASCC2, ASPHD1, ATP5IF1, ATXN1, ATXN2L, BCKDK, BCL7C, BDNF, BET1L, BLK, BOD1L2, BSN, C19orf47, C3orf80, C6orf47, CACTIN, CALN1, CAMKV, CAMTA1, CCDC25, CCNI2, CD2BP2, CDHR4, CENPW, CFLAR, CHIT1, CIB2, CIMIP7, CLEC16A, CLN3, CNMD, CRABP1, CRYBA2, CSNK1G3, CSNK2B, CSRNP1, CTTNBP2, CUL9, CYP2C19, DAG1, DENND1A, DNAJA4, DNAJC8, DPYD, DPYSL5, EIF2AK4, ELF2, EXOSC2, FAM167A, FAM227B, FARP1, FBXL19, FCGR3A, FIMP1, FKBP10, FLII, FOXP1, FOXP2, FREM3, FSHB, GAB1, GALT, GAST, GATA4, GDF9, GDPD3, GMPPB, GNA13, GPANK1, GPATCH1, GPR146, GPX1, GRK4, GRM7, GTF2I, HAP1, HIRIP3, HLA-DQA1, HNRNPA1L2, HOMER2, HSD17B12, HSPA2, HSPA4, HYKK, ID4, IDH3A, IHO1, IL11RA, IL27, INKA1, INO80E, INTS4, IP6K1, IREB2, ITGAL, JUP, KAT8, KCNJ10, KCTD13, KCTD14, KIF1A, KLC2, KLHL10, KLHL11, KLHL14, KRT13, KRT15, KRT19, KRT35, KRT9, KSR2, LEPR, LEPROT, LIN7C, LINGO1, LLGL1, LRIT2, LRRC32, MAML2, MAP4K4, MAPK3, MC1R, MECOM, MGLL, MRRF, MSANTD1, MSS51, MST1, MST1R, MTMR9, MYL11, NDUFC2, NDUFC2-KCTD14, NEK11, NFAT5, NFIB, NIBAN1, NKX2-2, NOB1, NOCT, NOP14, NPIPB7, NQO1, NRROS, NRXN3, NTNG1, NUSAP1, OR1L3, OR5C1, ORC4, P3H4, PBX2, PDCL, PHF3, PIGX, PKD2, PLD3, PPP1R9A, PPP2R2B, PRSS36, PRSS53, PRSS55, PRSS8, PSMA4, PTP4A1, PTPRR, QTMAN, RAB1B, RABGAP1, RABGAP1L, RAPGEF5, RAPH1, RBM5, RBM6, RC3H2, RFT1, RGS2, RGS9, RHOA, RIC8A, RNF123, RPLP0, RREB1, RTF1, SACM1L, SCARA3, SERGEF, SESN2, SETD1A, SGF29, SH2B1, SH3TC2, SKIC8, SLBP, SLC15A1, SLC18A2, SLC1A2, SLC29A2, SLC50A1, SMARCA5, SMCR8, SMR3A, SOX7, SPP1, STARD3NL, STIM2, STK32B, STRBP, STX1B, STX4, SUFU, SUGT1, SULT1A2, SYT4, TAF5, TAFA2, TAOK2, TCF4, TCTA, TDRD12, TM4SF1, TM4SF18, TMEM219, TNKS, TNRC6A, TOP3A, TRAPPC9, TRIM44, TUBA1B, TUBB3, UBA7, USP4, UTP18, VARS1, VKORC1, VWA7, WDR88, WIF1, WWP2, XKR6, ZBTB1, ZBTB25, ZBTB26, ZEB2, ZNF285, ZNF646, ZNF668, ZSWIM6
Column: 41598_2024_80122_MOESM2_ESM.xlsx-S13-Unnamed_1

Paper: PMC11574126 (part 2 of 2)
